Paper: PMC7796549
Source: Rummagene, which extracts columns of genes from supplementary tables. Genes are given as human symbols even where the study used another organism, and not in the table's order.

Column: 13287_2020_2119_MOESM3_ESM.xlsx-sheet1-Blast_Symbol2human
Caption: pairs of hippocampal exosomes. When we set the filter criteria to be fold-change ≥ **2**  Additional file 3: Table S2. Differentially expressed mRNAs upregulated and downregulated in hippocampal exosomes
Genes (727): ABCA8, ABCD2, ABCF2, ACAT1, ACO1, ACSS2, ACTN1, ADGRL1, ADI1, ADSS2, AFF4, AFG3L2, AGPAT2, AGT, AIF1L, AKAP19, AKAP8, AKAP9, AKR1A1, ALDH2, ALYREF, ANKRD12, ANKRD27, AP1G1, APBA2, APBB1, ARF4, ARHGDIB, ARHGEF10L, ARID2, ARIH1, ARPC1A, ARRB2, ASNSD1, ATP1A1, ATP5MC2, ATP5MC3, ATP5MF-PTCD1, ATP6V0D1, ATP6V1B2, ATP6V1C1, ATP6V1G1, ATPSCKMT, ATXN10, AURKAIP1, AXIN2, AZIN1, B4GALT5, BACH2, BAG1, BAZ2B, BCAS2, BCL10, BET1, BEX2, BICD2, BLOC1S5, BMERB1, BNIP3L, BOLA3, BRAP, BRD10, BRD4, BRD7, BTBD3, BTF3, BUD31, BZW1, C15orf40, C18orf32, C3orf70, CA6, CAB39, CABP7, CALB1, CALU, CAMK2G, CAMTA1, CAP1, CAPZA1, CARMIL1, CARS2, CASP8AP2, CBX3, CCDC171, CCDC190, CCDC25, CCDC43, CCDC85B, CCDC85C, CCNC, CCNK, CCNY, CCT2, CD2AP, CD44, CD48, CD59, CDC26, CDC34, CDIP1, CDKL2, CDV3, CEP15, CEP164, CERK, CFAP298, CFAP300, CFAP70, CHD7, CHI3L1, CIB4, CLPX, CLTB, CLTC, CLYBL, CMPK1, CNIH3, CNOT7, COMMD9, COMT, COPS2, COPZ1, CORO1C, COX14, CPSF7, CPT1A, CRAT, CRBN, CRIPT, CRLS1, CSE1L, CSF1R, CSNK1G2, CSPG5, CTNNA1, CTNND2, CTR9, CTSB, CTSD, CXCL14, CYB5B, CYCS, CYRIA, CYTH4, DAAM2, DAB1, DAP, DCAF5, DDA1, DDB1, DDI2, DDX17, DDX19A, DDX21, DENND4A, DENND5B, DESI2, DGKG, DIAPH1, DLD, DNAAF9, DNAJA4, DNAJC5, DNM1, DOCK1, DPY19L1, DUS1L, DYNC1H1, EDF1, EDNRB, EFCAB14, EFHD2, EFR3A, EFR3B, EHBP1, EIF2B5, EIF3I, EIF3J, EIF4A3, ENO1, ENTR1, EPS15L1, EPS8, EPSTI1, ERCC3, ERLEC1, EWSR1, FAM114A2, FAM117B, FAM149B1, FAM171B, FAM3C, FAM89B, FBXO4, FDX2, FGF2, FH, FKBP2, FKBP4, FLOT2, FMNL2, FMNL3, FXR2, GABARAPL2, GABPA, GABRG1, GAK, GAPDH, GBP2, GCLC, GDE1, GFRA1, GID4, GLOD4, GLS, GLS2, GNAI1, GNG3, GNG5, GOLGA2, GOLIM4, GPBP1, GPCPD1, GPI, GPS2, GPT, GPX1, GRB2, GRK2, GSK3A, GTF2F2, GTF2H5, GTPBP4, H2AC25, H4C16, HABP4, HAX1, HBS1L, HCFC1R1, HDAC5, HDGF, HDIP1, HDLBP, HECTD3, HELZ, HERC6, HES6, HID1, HIPK1, HK1, HMGCS2, HNRNPA0, HSD11B1, HSDL2, HSPA5, HSPB8, HSPE1, HSPE1-MOB4, HUS1B, IDH1, IDI1, IFT38, IFT54, IFT81, IGSF11, IL33, IMMT, IMPACT, IMPDH2, INPPL1, INSYN1, INTS4, IQSEC1, IRF2BP1, ISCU, ISY1, ITCH, ITGB1, ITGB1BP1, ITIH5, JPT1, KANK2, KBTBD11, KCMF1, KCNJ10, KCTD3, KIF3C, KIF7, KLF12, KLF4, KLHL24, KLHL3, KMT5B, KPNA5, KRIT1, LAMTOR4, LAMTOR5, LAP3, LAPTM4A, LARP1, LARP4B, LDHB, LIG3, LIX1, LRATD1, LRCH3, LRP4, LRRC42, LRRC45, LRRC4B, LRRC58, LRRFIP2, LSM14B, LSM5, LSM6, LTBR, LYRM7, LYRM9, MAEA, MAP3K20, MAPK1, MAPK8, MARCHF1, MARK2, MARK3, MARK4, MDFIC, MEF2D, MET, MEX3C, MFN1, MFN2, MGA, MGLL, MGRN1, MICAL2, MICOS13, MICU2, MKRN2, MLC1, MLLT6, MMD, MOB1B, MOCS2, MPC2, MPDZ, MREG, MRPL15, MRPL43, MRPL9, MRPS14, MRPS24, MRRF, MSMO1, MT1E, MTA2, MTAP, MTCH1, MTRF1, MVB12A, MVB12B, MX1, MYH10, MYH11, MYO1E, MYO5B, MYORG, NABP2, NADK2, NANS, NBL1, NCKAP5, NCOA5, NCOR1, NDEL1, NDRG3, NDUFA8, NDUFAF5, NDUFB5, NDUFB6, NDUFC1, NDUFV1, NDUFV2, NECAB2, NECAP1, NEK7, NEUROD1, NF2, NFATC1, NFX1, NFYC, NHERF1, NIBAN2, NICN1, NINJ1, NIPSNAP1, NIPSNAP2, NLGN1, NMT2, NOC2L, NONO, NOP14, NR3C1, NRAS, NRCAM, NRIP3, NRN1, NSA2, NSD2, NSFL1C, NTSR2, NUMA1, NUS1, NUTF2, OCEL1, OGA, OPTN, ORC4, OSBPL11, OSBPL1A, OSBPL6, OTUB1, OXR1, PABPC4, PADI2, PAIP1, PAIP2, PAN3, PAPSS1, PAQR8, PCBP2, PCDH20, PCGF3, PCMT1, PCYT1A, PDCD5, PDE4A, PDE8B, PDPN, PDRG1, PDS5A, PEDS1-UBE2V1, PELI1, PFN2, PGGT1B, PHAX, PHF20, PHYH, PHYHD1, PICALM, PITHD1, PITPNA, PITPNB, PKD2, PKN3, PLCD1, PLEKHG3, PLEKHO2, PLIN3, PLK2, PLTP, PLXNB2, PM20D2, PMM1, PMVK, PNRC1, POLR2C, PPA2, PPARGC1A, PPAT, PPDPF, PPFIBP2, PPM1B, PPM1H, PPP1R13B, PPP1R21, PPP2R1A, PPP2R2B, PPP2R5B, PPP6C, PRELID3B, PRICKLE2, PRKAG2, PRKCB, PRPSAP1, PRRX1, PRXL2A, PSAT1, PSMA1, PSMA7, PSMB1, PSMC6, PSMD14, PSMD4, PSME2, PTEN, PTPN4, PTPRD, PWWP2A, R3HDM1, RAB13, RAB21, RAB29, RAB40C, RAB5A, RAB6B, RABGGTB, RACK1, RALB, RASA2, RASGEF1A, RAVER2, RBM25, RCAN2, REXO2, RFX4, RGS20, RGS7BP, RHEB, RHOC, RIN2, RMDN1, RNF10, RNF2, RNF220, RNPEPL1, RNPS1, RO60, RPL29, RPL6, RPN2, RPS21, RPS27A, RPS28, RRM1, RTF1, RTN3, RTP4, RTRAF, RUNDC3A, SALL1, SAMD5, SAT2, SAV1, SCAND1, SCAP, SCARA3, SCRN1, SCYL1, SDF4, SDHB, SEL1L, SELENOF, SEPTIN6, SERP1, SERPING1, SET, SGTA, SH3GLB2, SIRPA, SKAP2, SLBP, SLC17A7, SLC25A10, SLC25A3, SLC25A44, SLC2A1, SLC6A11, SLITRK1, SLMAP, SLU7, SMAD1, SMAD5, SMIM10, SMIM11, SMN2, SMOX, SMU1, SNAP23, SNPH, SNRPB, SNRPD1, SNRPE, SNU13, SNX18, SNX24, SNX4, SNX7, SNX9, SOX6, SPATA6, SPECC1, SPRYD3, SPRYD7, SRC, SRCAP, SREBF1, SRP19, SRP9, SRRM2, SRSF7, SS18, SSBP4, SSRP1, ST13, ST3GAL5, ST6GALNAC5, STAG1, STAM2, STAT3, STAU2, STK11, STOML2, STRADB, STRAP, STRN4, STX17, STX18, STX1B, STXBP3, SUCLG1, SUGT1, SUMO1, SUMO2, SWI5, SYN3, SYNRG, SYT11, SZRD1, TANC2, TBL1XR1, TCEA1, TCP11L1, TF, THAP2, THRA, THRSP, THYN1, TIMM23B, TIMM8B, TIMP3, TM9SF2, TMED1, TMEM106B, TMEM14C, TMEM192, TMEM218, TMEM263, TMEM8B, TMF1, TMOD3, TNFSF12-TNFSF13, TNS2, TOB2, TOMM7, TOP1, TOP2B, TOR1AIP2, TRA2B, TRAF3, TRAP1, TRIL, TRMT112, TRPM7, TRPS1, TST, TTC1, TTC19, TTC7B, TTL, TTR, TUBA1B, TUBA4A, TULP3, TWSG1, UBA3, UBAC1, UBE2D1, UBE2G1, UBE2K, UBE2S, UBQLN4, UBR1, UBR5, UCHL1, UCP2, UFC1, UHMK1, UIMC1, ULK2, UQCR11, UQCRFS1, USE1, USP2, USP32, USP46, USP6NL, VASH1, VCP, VPS29, WARS1, WASHC5, WDR45B, WSB2, XRCC6, XYLT1, YAP1, YEATS4, YPEL5, YWHAQ, ZBTB38, ZC3H11A, ZFAND6, ZFP36, ZFP91, ZFTRAF1, ZFYVE21, ZMYM2, ZMYND8, ZNF180, ZNF239, ZNF423, ZNF644, ZNF706, ZNHIT6, ZPR1
